Paper: PMC4275706
Gene lists read by software from the paper's tables and supplementary files (Rummagene). Names were converted to human gene symbols, whatever the organism studied; row order is not kept.

Column: molcell-37-12-888-898.nxml--Protein_name
Caption: CAV1, IQGAP1, ITGB4, ITGA6, CTNNB1, ACTN4, FLNA, FLNB, KRT18, MYH14, MYH9, MYL6, and PXN (**Table 2**)  List of EMT-related proteins and proteins involved in Glutathione pathway which annotated in our proteome studyBxPC3 Versus PANC-1Aminopeptidase NALCAMDSG3DSG2KRT14KRT19KRT8CLDN1CAV1IQGAP1ITGA6ACTN4FLNAFLNBKRT18MYH14MYH9MYL6PXNITGB4VIMCTNNB1CDH1SDC1CD44ITGB1NT5EDSPIsoform Long of Glucose-6-phosphate 1-dehydrogenaseMGST3hCG_23833SMSANPEPMAT2ALDHAGOT1
Genes (33): CAV1, ALCAM, DSG2, ITGB1, MYH9, KRT19, MAT2A, IQGAP1, CDH1, ANPEP, KRT18, MYL6, MGST3, PXN, ACTN4, ITGA6, SMS, CLDN1, LDHA, KRT14, CTNNB1, DSP, ITGB4, DSG3, KRT8, MYH14, CD44, FLNA, GOT1, VIM, NT5E, SDC1, FLNB
